Gene lists read by software from the paper's tables and supplementary files (Rummagene). Names were converted to human gene symbols, whatever the organism studied; row order is not kept.

Genes (9): PTPN22 FANCG PTEN AKT2 MAPK4 EXO1 ANKRD11 MAPK1 FANCA
Column: CTM2-11-e589-s001.docx-0-ABCB1
Caption: contained targetable biomarkers approved for clinical use or those used in experimental therapies (Table **S1**)  Supplement information  Click here for additional data file

Genes (9): OR6A2 CDK2 CDKN2B IRAK1 NTRK3 IL15RA SSTR5 SOCS2 IDH1
Column: CTM2-11-e589-s001.docx-0-CDC25B
Caption: contained targetable biomarkers approved for clinical use or those used in experimental therapies (Table **S1**)  Supplement information  Click here for additional data file

Genes (9): MAPRE3 ALOX5 FANCF PTK6 MAPK3 MAP7 FAN1 PTCH1 AKT1
Column: CTM2-11-e589-s001.docx-0-EWSR1
Caption: contained targetable biomarkers approved for clinical use or those used in experimental therapies (Table **S1**)  Supplement information  Click here for additional data file

Genes (9): CDKN2A IKBKB OR2L2 SMYD3 INSRR NTRK2 SRMS PALB2 CDK16
Column: CTM2-11-e589-s001.docx-0-HSPA4
Caption: contained targetable biomarkers approved for clinical use or those used in experimental therapies (Table **S1**)  Supplement information  Click here for additional data file

Genes (9): FANCE AKAP3 STAT1 ALK MAPRE2 PRMT2 FAM47C MAPK14 PTK2B
Column: CTM2-11-e589-s001.docx-0-MAP4K5
Caption: contained targetable biomarkers approved for clinical use or those used in experimental therapies (Table **S1**)  Supplement information  Click here for additional data file

Genes (9): HSP90B1 SMO MAP4K4 CDKN1B SRC INSR IGF1R OR2G3 CDH16
Column: CTM2-11-e589-s001.docx-0-NTRK1
Caption: contained targetable biomarkers approved for clinical use or those used in experimental therapies (Table **S1**)  Supplement information  Click here for additional data file

Genes (9): ALDH1A1 PTK2 AFF2 APP MAPK7 MAPK13 FAAP20 FANCD2 PTPRN2
Column: CTM2-11-e589-s001.docx-0-PRKX
Caption: contained targetable biomarkers approved for clinical use or those used in experimental therapies (Table **S1**)  Supplement information  Click here for additional data file

Genes (9): CHEK1 IGF1 SPEN CDK6 SLC19A3 PAK2 IL7R STAG2 CDH1
Column: CTM2-11-e589-s001.docx-0-SMARCB1
Caption: contained targetable biomarkers approved for clinical use or those used in experimental therapies (Table **S1**)  Supplement information  Click here for additional data file

Genes (9): APC PTGS2 MAPK10 FANCC AKT3 PTPRD FAAH MAPK6 IRF4
Column: CTM2-11-e589-s001.docx-0-ABL1
Caption: contained targetable biomarkers approved for clinical use or those used in experimental therapies (Table **S1**)  Supplement information  Click here for additional data file

Genes (9): IDH2 CDC25A ESR1 OGG1 SOX9 IL2 PAK1 CDK4 ST8SIA4
Column: CTM2-11-e589-s001.docx-0-CDC25C
Caption: contained targetable biomarkers approved for clinical use or those used in experimental therapies (Table **S1**)  Supplement information  Click here for additional data file

Genes (9): FGFR3 RAF1 ARID1B MECOM MET ATR FBXW7 RAD51B RAC1
Column: CTM2-11-e589-s001.docx-1-MAPT
Caption: contained targetable biomarkers approved for clinical use or those used in experimental therapies (Table **S1**)  Supplement information  Click here for additional data file

Genes (9): CHRNA4 CNR1 TGFBR1 ITGB3 PDE4B PDGFRB TEC STAT5B JAK3
Column: CTM2-11-e589-s001.docx-1-PALLD
Caption: contained targetable biomarkers approved for clinical use or those used in experimental therapies (Table **S1**)  Supplement information  Click here for additional data file

Genes (9): MERTK FGFR2 ATP2B2 AXIN1 FASN RAD54L MDM4 ARID1A RAD51
Column: CTM2-11-e589-s001.docx-1-RAB25
Caption: contained targetable biomarkers approved for clinical use or those used in experimental therapies (Table **S1**)  Supplement information  Click here for additional data file

Genes (9): CHML TET2 NR3C1 ITCH NRAS JAK2 PDGFRA PCID2 TBX3
Column: CTM2-11-e589-s001.docx-1-STAT5A
Caption: contained targetable biomarkers approved for clinical use or those used in experimental therapies (Table **S1**)  Supplement information  Click here for additional data file

Genes (9): FANCM RAD50 FGFR1 MDM2 AURKC ATN1 RAD52 FH MEN1
Column: CTM2-11-e589-s001.docx-1-ARAF
Caption: contained targetable biomarkers approved for clinical use or those used in experimental therapies (Table **S1**)  Supplement information  Click here for additional data file

Genes (9): KAT8 PDGFB PBRM1 CREBBP JAK1 TBL1XR1 TERT IRS2 PRKDC
Column: CTM2-11-e589-s001.docx-1-CHEK2
Caption: contained targetable biomarkers approved for clinical use or those used in experimental therapies (Table **S1**)  Supplement information  Click here for additional data file

Genes (9): MIEN1 FES MED23 FGR RAD51D MCL1 RAD18 ATM AURKA
Column: CTM2-11-e589-s001.docx-1-FANCL
Caption: contained targetable biomarkers approved for clinical use or those used in experimental therapies (Table **S1**)  Supplement information  Click here for additional data file

Genes (9): SYK COL2A1 PDE4D PARP2 TEP1 CIC KAT6A PFKFB3 ITK
Column: CTM2-11-e589-s001.docx-1-IRS1
Caption: contained targetable biomarkers approved for clinical use or those used in experimental therapies (Table **S1**)  Supplement information  Click here for additional data file

Genes (9): RASAL1 FGFR4 RAD51C RAC2 ASXL1 MICA FER MECP2 ATRX
Column: CTM2-11-e589-s001.docx-1-MAST2
Caption: contained targetable biomarkers approved for clinical use or those used in experimental therapies (Table **S1**)  Supplement information  Click here for additional data file

Genes (9): STK11 COL1A1 TEK JUN CHUK TKTL1 ITGB4 PDE4C PEG10
Column: CTM2-11-e589-s001.docx-1-PARP1
Caption: contained targetable biomarkers approved for clinical use or those used in experimental therapies (Table **S1**)  Supplement information  Click here for additional data file

Genes (9): GATA3 FOXQ1 FLT3 BCL2A1 MRE11 REL RICTOR BIRC3 MMP1
Column: CTM2-11-e589-s001.docx-2-AXL
Caption: contained targetable biomarkers approved for clinical use or those used in experimental therapies (Table **S1**)  Supplement information  Click here for additional data file

Genes (9): PIK3CB KCNJ12 TOP3A PHKA2 ZBP1 KDM6A CTCF TNK2 CYP2C8
Column: CTM2-11-e589-s001.docx-2-CRK
Caption: contained targetable biomarkers approved for clinical use or those used in experimental therapies (Table **S1**)  Supplement information  Click here for additional data file

Genes (9): AFDN RHOA FOXP1 SMARCA4 MTAP MMP9 GAB2 BIRC2 BCL2
Column: CTM2-11-e589-s001.docx-2-FLT1
Caption: contained targetable biomarkers approved for clinical use or those used in experimental therapies (Table **S1**)  Supplement information  Click here for additional data file

Genes (9): PHF6 PIK3CA PIK3R2 TOP2B CSNK2A1 CYP19A1 KDM5A TNFRSF11A KCNJ5
Column: CTM2-11-e589-s001.docx-2-KCNB2
Caption: contained targetable biomarkers approved for clinical use or those used in experimental therapies (Table **S1**)  Supplement information  Click here for additional data file

Genes (9): ROCK2 MST1R MMP3 BAX RGMB BCR RBM17 FOXO3 FYN
Column: CTM2-11-e589-s001.docx-2-MLH1
Caption: contained targetable biomarkers approved for clinical use or those used in experimental therapies (Table **S1**)  Supplement information  Click here for additional data file

Genes (9): TOP2A CUX1 KCNJ3 TLR9 PIK3C3 KDM4A PIK3R1 CSNK1E TPMT
Column: CTM2-11-e589-s001.docx-2-PGR
Caption: contained targetable biomarkers approved for clinical use or those used in experimental therapies (Table **S1**)  Supplement information  Click here for additional data file

Genes (9): ROCK1 FSIP1 FOXA1 BARD1 BCOR RFC1 MMP2 BLM MSH6
Column: CTM2-11-e589-s001.docx-2-RB1
Caption: contained targetable biomarkers approved for clinical use or those used in experimental therapies (Table **S1**)  Supplement information  Click here for additional data file

Genes (9): MAP4K3 TOP1 CYP3A4 PIK3CG SMAD4 TP53 PI4KB CSF3R KDM1B
Column: CTM2-11-e589-s001.docx-2-TLR4
Caption: contained targetable biomarkers approved for clinical use or those used in experimental therapies (Table **S1**)  Supplement information  Click here for additional data file

Genes (9): MSH2 BCL2L2 GHRL RIPK1 ZHX2 MMP14 RET BLK FLT4
Column: CTM2-11-e589-s001.docx-2-BAK1
Caption: contained targetable biomarkers approved for clinical use or those used in experimental therapies (Table **S1**)  Supplement information  Click here for additional data file

Genes (9): TOP3B KCNJ14 KCNJ9 PI4K2A KDR PIK3CD TNKS2 CTCFL CYP2C9
Column: CTM2-11-e589-s001.docx-2-CSF1R
Caption: contained targetable biomarkers approved for clinical use or those used in experimental therapies (Table **S1**)  Supplement information  Click here for additional data file

Genes (9): RPS6KB1 BMX RPA1 RYR2 GSK3B NBN GPR32 HSP90AB1 NF2
Column: CTM2-11-e589-s001.docx-3-MTHFR
Caption: contained targetable biomarkers approved for clinical use or those used in experimental therapies (Table **S1**)  Supplement information  Click here for additional data file

Genes (9): TRIM47 PLK2 UNC13D TSC2 DYRK1A KLLN DGKG ERBB4 LPL
Column: CTM2-11-e589-s001.docx-3-PIKFYVE
Caption: contained targetable biomarkers approved for clinical use or those used in experimental therapies (Table **S1**)  Supplement information  Click here for additional data file

Genes (9): BRIP1 GOLPH3L CASP8 NF1 RPS6KA5 BMPR1A RUNX1 MYC GSK3A
Column: CTM2-11-e589-s001.docx-3-ROS1
Caption: contained targetable biomarkers approved for clinical use or those used in experimental therapies (Table **S1**)  Supplement information  Click here for additional data file

Genes (9): LCK DEK TSC1 PLCG1 DUSP7 EPAS1 TYRO3 KIT POLQ
Column: CTM2-11-e589-s001.docx-3-TPRX1
Caption: contained targetable biomarkers approved for clinical use or those used in experimental therapies (Table **S1**)  Supplement information  Click here for additional data file

Genes (9): RRM2 CAMK2G NEK2 RPS6KA3 MYB GNAS HDAC4 BRCA2 GRIN2A
Column: CTM2-11-e589-s001.docx-3-BMP7
Caption: contained targetable biomarkers approved for clinical use or those used in experimental therapies (Table **S1**)  Supplement information  Click here for additional data file

Genes (9): TRPS1 TYK2 DNMT3B PKD1 EHMT2 PNPLA3 KIF26B MAP1B KRAS
Column: CTM2-11-e589-s001.docx-3-DCAF4L2
Caption: contained targetable biomarkers approved for clinical use or those used in experimental therapies (Table **S1**)  Supplement information  Click here for additional data file

Genes (9): RRM1 GRB7 BRCA1 CACNA1D RPS6KA1 MUTYH NFKB1 HDAC2 NCOR1
Column: CTM2-11-e589-s001.docx-3-GLIS3
Caption: contained targetable biomarkers approved for clinical use or those used in experimental therapies (Table **S1**)  Supplement information  Click here for additional data file

Genes (9): KMT2D MAP1A CCNE1 TRARG1 PPARG PMS2 EGFR PIWIL1 DNMT3A
Column: CTM2-11-e589-s001.docx-3-KIF11
Caption: contained targetable biomarkers approved for clinical use or those used in experimental therapies (Table **S1**)  Supplement information  Click here for additional data file

Genes (9): RPGR BRAF HDAC1 GPS2 NCOA1 BUB1B NFIB RPTOR CCND3
Column: CTM2-11-e589-s001.docx-3-MTOR
Caption: contained targetable biomarkers approved for clinical use or those used in experimental therapies (Table **S1**)  Supplement information  Click here for additional data file

Genes (9): DNMT1 USH2A TRIM65 KMT2B ECT2L PPARA PLK3 LYN TTK
Column: CTM2-11-e589-s001.docx-3-PIM1
Caption: contained targetable biomarkers approved for clinical use or those used in experimental therapies (Table **S1**)  Supplement information  Click here for additional data file

Genes (8): ZFP36L1 SGK1 NOS1 NOTCH3 CCL2 SIRT1 HDAC6 MAP3K7
Column: CTM2-11-e589-s001.docx-4-HRAS
Caption: contained targetable biomarkers approved for clinical use or those used in experimental therapies (Table **S1**)  Supplement information  Click here for additional data file

Genes (8): MAP3K2 WEE1 MAP4 PRKAA1 YES1 EPHB2 PRKCD MAP2K1
Column: CTM2-11-e589-s001.docx-4-EPCAM
Caption: contained targetable biomarkers approved for clinical use or those used in experimental therapies (Table **S1**)  Supplement information  Click here for additional data file

Genes (8): PRKCZ CCND1 NFKBIA CCL1 NOTCH2 SIK2 SF3B1 PRKCQ
Column: CTM2-11-e589-s001.docx-4-HDAC5
Caption: contained targetable biomarkers approved for clinical use or those used in experimental therapies (Table **S1**)  Supplement information  Click here for additional data file

Genes (8): VPS4B PREX2 ERBB3 XDH EPHB1 MAP3K13 PRKCB SLC5A1
Column: CTM2-11-e589-s001.docx-4-MAP2
Caption: contained targetable biomarkers approved for clinical use or those used in experimental therapies (Table **S1**)  Supplement information  Click here for additional data file

Genes (7): SHH SETD2 HMGCR HIF1A CCL8 NOTCH1 CBLB
Column: CTM2-11-e589-s001.docx-4-NFKB2
Caption: contained targetable biomarkers approved for clinical use or those used in experimental therapies (Table **S1**)  Supplement information  Click here for additional data file

Genes (7): XBP1 ERBB2 VHL PRKCA EPHA3 MAP3K6 MAP3K1
Column: CTM2-11-e589-s001.docx-4-PRDM1
Caption: contained targetable biomarkers approved for clinical use or those used in experimental therapies (Table **S1**)  Supplement information  Click here for additional data file

Genes (7): SHC1 CBL NR1H4 HK3 NOS3 HDAC9 CCL7
Column: CTM2-11-e589-s001.docx-4-S1PR2
Caption: contained targetable biomarkers approved for clinical use or those used in experimental therapies (Table **S1**)  Supplement information  Click here for additional data file

Genes (7): EPSTI1 MAP3K5 PRKACB PRKCG MAP2K4 WNT7A EPHA2
Column: CTM2-11-e589-s001.docx-4-USP9X
Caption: contained targetable biomarkers approved for clinical use or those used in experimental therapies (Table **S1**)  Supplement information  Click here for additional data file

Genes (7): SGK2 NR1H2 NOS2 SIRT7 HK2 CCL20 HDAC7
Column: CTM2-11-e589-s001.docx-4-CBFB
Caption: contained targetable biomarkers approved for clinical use or those used in experimental therapies (Table **S1**)  Supplement information  Click here for additional data file

Genes (7): PRKCE EPHB4 MAP2K2 WNK3 NR2F2 MAP3K4 ZAP70
Column: CTM2-11-e589-s001.docx-4-EPHA1
Caption: contained targetable biomarkers approved for clinical use or those used in experimental therapies (Table **S1**)  Supplement information  Click here for additional data file

Genes (15): AKT2 PIK3CB RPTOR TSC1 PTEN STK11 RICTOR AKT1 PIK3CA PIK3R1 RPS6KB1 TSC2 MTOR AKT3 PIK3R2
Column: CTM2-11-e589-s001.docx-6-Supplementary_Table_3_Specific_genes_in_RTK_PI3K_and_RAS-MAPK_pathways
Caption: contained targetable biomarkers approved for clinical use or those used in experimental therapies (Table **S1**)  Supplement information  Click here for additional data file

Genes (31): FLT3 ERBB2 MET FGFR3 NF1 KIT FGFR1 PDGFRA NTRK2 ERBB4 INSRR PDGFRB CBLB IRS2 IGF1R GRB2 CBL ERBB3 ABL1 SHC1 ALK INSR NTRK1 EGFR NTRK3 ROS1 FGFR4 IRS1 RET FGFR2 SOS1
Column: CTM2-11-e589-s001.docx-6-Supplementary_Table_3_Specific_genes_in_RTK_PI3K_and_RAS-MAPK_pathways_1
Caption: contained targetable biomarkers approved for clinical use or those used in experimental therapies (Table **S1**)  Supplement information  Click here for additional data file

Genes (13): MAPK1 JAK2 HRAS MAPK3 BRAF RAC1 RAF1 NRAS MAP2K1 MAP2K2 ARAF RASAL1 KRAS
Column: CTM2-11-e589-s001.docx-6-Supplementary_Table_3_Specific_genes_in_RTK_PI3K_and_RAS-MAPK_pathways_2
Caption: contained targetable biomarkers approved for clinical use or those used in experimental therapies (Table **S1**)  Supplement information  Click here for additional data file

Genes (7): FGFR3 FGFR4 FGFR2 ERBB3 ERBB2 FGFR1 ERBB4
Column: CTM2-11-e589-s001.docx-12-EGFR
Caption: contained targetable biomarkers approved for clinical use or those used in experimental therapies (Table **S1**)  Supplement information  Click here for additional data file

Paper: PMC8567053
